Gene lists read by software from the paper's tables and supplementary files (Rummagene). Names were converted to human gene symbols, whatever the organism studied; row order is not kept.

Genes (9): CHAC1, ID2, JUN, SLC7A11, EGR1, CITED2, MT1X, SLC43A1, SNAI1
Column: elife-90854-supp4.docx-0-Increased_abundance_a

Genes (10): DHCR7, DEFB113, GRIA2, CD180, CHTF8, EYA4, KRTAP10-10, FSIP1, PIERCE2, OR5T3
Column: elife-90854-supp4.docx-0-Decreased_abundance_a

Paper: PMC11390110
